Source: Rummagene, which extracts columns of genes from supplementary tables. Genes are given as human symbols even where the study used another organism, and not in the table's order.

Genes (20): AXIN1, BRD7, CSNK2A1, DAAM1, DAAM2, DYNLT1, F2R, FRAT1, FRAT2, GSK3B, NKD1, NKD2, NXN, PPM1A, PRICKLE1, RAC1, SENP2, SIRT1, VANGL1, VANGL2
Column: MGG3-8-e1384.nxml--Gene
Caption: website was used to predict the PPI network of DVLs, and the results revealed **2**  List of 20 critical interacting genes of dishevelled (DVLs) uncovered by GeneMANIADAAM1BRD7VANGL2CSNK2A1VANGL1NKD2DAAM2NKD1AXIN1NXNFRAT2PPM1AGSK3BSIRT1SENP2F2RRAC1FRAT1PRICKLE1DYNLT1

Paper: PMC7507050
